Paper: PMC13593319
Gene lists read by software from the paper's tables and supplementary files (Rummagene). Names were converted to human gene symbols, whatever the organism studied; row order is not kept.

Column: v1.xml-Table_2-Gene
Genes (14): IGF1R ABL1 MAPK1 EGFR PIK3R1 ESR1 AKT1 APP SYK ERBB2 PARP1 SRC NTRK1 STAT1
